Paper: PMC5756131
Gene lists read by software from the paper's tables and supplementary files (Rummagene). Names were converted to human gene symbols, whatever the organism studied; row order is not kept.

Column: nihms887562.nxml--Unnamed_0
Caption: applying a conservative bonferroni correction for multiple testing, as associated p-values were not <0.005 (**Table 3**)  Adjusteda estimates and 95% confidence intervals (CI) of maternal 25(OH)D nmol/L by quartileb and infant DNA methylation for 9 Differentially Methylated Regions (DMR) (n=476)DMRH19IGF2MEG3MEG3_ IGMESTNNATPEG3PLAGL1SGCE/ PEG10
Genes (6): MEST PLAGL1 WDR20 IGF2 NNAT PEG3
